Paper: PMC8520723
Source: Rummagene, which extracts columns of genes from supplementary tables. Genes are given as human symbols even where the study used another organism, and not in the table's order.

Column: ACEL-20-e13480-s001.docx-0-Gene
Caption: Detection System (Bio‐Rad) using SYBR green PCR kit (Applied Biosystems) and gene‐specific primers (Table **S1**)  Table S1  Click here for additional data file
Genes (10): IL6 ATG5 CAT SOD1 IL10 ATG7 MRC1 CD86 ATG12 IL4
